Source: Rummagene, which extracts columns of genes from supplementary tables. Genes are given as human symbols even where the study used another organism, and not in the table's order.

Genes (1383): MMP1 COXFA4L2 FGF16 CCSAP NAP1L5 MCRS1 TMCC1 CCDC138 TAGLN RFTN2 RNF11 NPIPB5 NEK2 FTH1 MINAR1 SMCO4 MAP1B C8G FABP5 LONRF1 SNCA CKAP2L CKAP2 FAHD2A SLC19A1 C1D CIZ1 ASPHD2 SLC2A5 GTSE1 PPARGC1B LRRC71 FDFT1 KBTBD7 BTBD9 SLC16A6 AKR1B10 FUT3 TEKTIP1 GNA14 DPY19L2 SP6 FER GAS2L1 HDGFL2 KCNF1 PHKG1 COL25A1 SHTN1 IARS1 LRRC8B ZNF652 MIMS1 ABCA9 MIXL1 HFE ATP2A1 ZNF483 LAG3 H4C8 CYBRD1 INSYN2B MFNG ARHGAP23 MCF2L RNFT2 ANKRD42 SLC6A4 CPAMD8 JMJD4 ART4 CD300A CDCA8 IL6R AOAH SAV1 PIP4K2A NEO1 NHSL3 EFNB3 SAMD12 POLD2 CDKL1 TAF9B DYNC1I1 RALGAPA1 FAAH SLCO4A1 SOCS3 CENPF SULT1A1 PGAP4 PNRC1 GTF2H2 PBK SLC25A36 ZFYVE28 IMMP1L PPP2R1B OGA OXTR EFCAB5 SPATA25 SLC35D4 ABHD15 OXCT1 JSRP1 ATPSCKMT HERPUD1 STK17B GDF7 ZNF540 ALDH8A1 SDK1 ADGRF5 MOK SMIM1 DISP2 CASKIN1 DEPDC1 TMEM74B GRAMD2B ZNF439 HTR1D RAP1GAP HAGHL NSF TMEM59L IER5L MAP6 EDARADD IDH1 ALMS1 HOXB7 NUPR1 ZSCAN31 WDR4 SLC45A4 CES4A TMEM59 RARRES1 PIK3CG TNFSF10 CMTM6 DDIT4L AADAC CENPU G0S2 RELL1 TNFRSF11A KHDRBS3 NUF2 SLC25A21 REEP2 LEO1 WDR70 APOL6 PTPRR PLAGL1 TMC8 UBE2O FBXO33 RAB27B YEATS2 TMEM18 ZNF596 FBXO2 TAS2R4 RTN1 GTF3C6 ARHGAP22 ZNF485 PPIC PCSK7 ACP2 ZSWIM5 DYNLL1 BDNF F2RL3 SPTBN5 PLAAT2 WDR1 SPATA6L HGD KDM3A RUNX1 SORD GFUS TLN2 SNCB G3BP2 EFNB2 CEBPD TRIM36 BANF1 ZNF593 ADAM8 USP11 ZNF296 NT5E ARMC9 RARA DNAJB2 ARL1 SAR1A RHEBL1 TMEM175 GXYLT1 MSMP KIF14 PGAM1 PPP1R13L OIP5 PSMG4 C6orf120 RAB3C MKI67 OSMR FOXM1 PRKCZ ZNF471 RAB11FIP4 STK33 PNCK KCNE3 KCNC4 PLAAT1 ZNF43 ZNF575 GOLGA6L9 FGGY ZDHHC9 EME1 CYP2S1 SLC43A2 LANCL3 NEDD4L CDKN1A MICU3 ADGRA3 CRABP2 MT1X ZNF347 SCN8A GAPDH KDM6B RLF CSRP2 D2HGDH THY1 SCGB2B2 LYAR DPP4 EPB41L4A ATP8B3 TPD52L1 ZFYVE9 C1orf159 PLAC1 MYO7A TMEM158 PCBP3 SLC25A35 CCR10 ARL13B XKR6 FAM13A MYCN CDK9 ANAPC16 GLRX SPATA1 C8orf48 METTL17 CLDN3 ENOSF1 ZNF430 C6orf163 CARMIL1 PTGIS CFAP57 COLEC12 NMNAT3 SECTM1 NTN4 AURKB DNAAF8 GALNT12 FAM111B ECT2 RHOD DTNA ERRFI1 AADAT ZNF324B FRMD3 E2F8 KCNH3 SLC2A10 LRCH3 CBS STX17 TAS2R5 ST8SIA5 WDR31 TTLL4 ANKRD37 ABCA4 WBP2NL PSRC1 ATG9B PLK1 TNIK PHLPP1 SMARCD3 CRELD2 TLE6 BNIP3L POP1 NR3C1 VMO1 TRABD2A MYH16 TACSTD2 OLFM2 PACRGL DPH3 RAB20 CSPG5 PSD3 RHOB BATF2 KCNS3 CFAP70 RUBCN CROT NEIL3 MIGA1 ARMCX4 BRSK2 IZUMO4 ST14 RBPMS2 CATSPERE KNL1 MT1E ALDH1L2 NRIP3 USP27X CCNA1 GDF15 SPRY1 TAPT1 OSBPL5 LIMS1 ADRB1 MVB12B ENDOU B3GALT6 NLGN4Y WDR5B KIZ ISM2 MARCKSL1 CCNA2 SERHL2 PLA2G6 PLIN2 ARFGEF3 TDRP EPHX3 GYS1 BCL2L15 ZNF519 MEIS2 QRICH2 NMU SNAP91 VEGFA STMN1 PDK3 MFSD2A OTULINL RBM24 WARS1 ISOC1 INTS6L SMOC1 EPS8L2 LRP8 MALL SPMIP6 WNK3 HROB MAP3K11 AMH POGLUT2 RASSF9 TMEM45A POLA1 CCDC188 RIMKLA NXPH4 HK2 ATMIN DUSP5 TNIP3 KDM8 H2AC8 KLF4 KLF5 DEPDC1B IFIT2 RAG1 SPTLC2 PTEN PDK4 MAP3K7CL LBH SUMO4 KIF4A PDE4D CAMKMT SCRN1 GREB1 KDM4C ZP3 CNTNAP1 H3C10 ZCWPW1 RAP2C FBXL20 SLCO1C1 ERFE CORO1A LRP4 IFT56 ARHGAP45 LAT2 H2AC13 DEF6 STC2 UBA2 NARF RAB17 PBX3 GZMM FOXD1 RMI2 CABLES1 DENND2D SLC36A1 SPPL2A PPFIA4 ZNF518A TMEM184A PHF6 TRIM45 SFRP1 NPM2 ADGRL4 BCAP29 COA7 NCKIPSD PRTFDC1 SGO2 SOBP PDIA2 ARMCX1 PELI2 B3GALT9 GJA1 SLC12A5 CLDN34 COX20 MAGEE1 CASP12 WEE1 MYC PON3 SLC6A9 CDKN2D STAMBPL1 SEZ6L2 SEMA3D DCTPP1 MXI1 KHK UBE2NL EFTUD2 GBE1 CYFIP1 PLLP CDT1 PTCD2 ST8SIA6 PMCH HS3ST1 TFAP2A SAT1 KIF20B RRM2 TMEM64 DIXDC1 FAM151B SCUBE2 XYLB SP110 EGF ENDOD1 POLQ SGSH GPR37 SLC2A1 MLIP LRP2BP MLLT3 GADD45G EYA1 GGN ITGAX FOSB LRRC17 ZNF525 POMK SETDB2 GSTT2B WNT11 CRPPA CIART CRLF1 PIK3C2B TINCR DNA2 SH3TC2 SLC25A15 GLB1L GLRX3 ZNF813 ZNF790 PLAC8L1 MANF PTRH1 ORC1 PROCA1 RFXAP JAM2 BCL6 C17orf113 GTF2H5 AURKA DPYSL4 OFD1 C1GALT1C1L EDNRB P4HA2 MOBP H4C3 KIAA1328 BEST1 TNFSF13B GDPD3 COX5B FOXO3 METAP2 GAS2L3 TEKT2 ABCG2 MACIR PWP2 TACC3 COPZ2 CATSPER1 TOP2A CFAP69 DNASE1L3 LRIG1 BRIP1 HBEGF PPP1R1C SLC1A1 CAMSAP3 SHMT2 PLA2G4A CXCL11 CHRNA5 IZUMO1 SMPDL3A LSM7 TECPR2 RASL11A CRADD IGFBP3 CDO1 TMSB15A MELTF STARD5 NCAPG ACBD7 SYNPO LTBP4 FHAD1 NOG SNTG1 LIG4 HSPA12B CCDC170 SERTAD1 KIF2C PYY NOL3 HPN IL16 KDM1B CD79A SRR UBE2Q2 ACRBP GPAT2 PSEN2 ADAMTS3 ZNF563 ARID5B LIPT2 ALKBH2 ATP2A3 FSTL3 NEURL1B STXBP4 KIAA0513 FHL2 ERO1A NYAP1 ALDH3A1 FZD4 SPTB STX11 GASK1B PHC3 PKMYT1 CDCA5 CRACDL MAD2L2 PTPRU RHPN2 CHAC1 ENO1 ABTB3 ACOX2 USP51 CRYBB2 VRK3 ARHGEF3 NXT2 WDR83 MORF4L1 PMP22 RTN4IP1 GALNT16 NR2E3 GUF1 CDC45 VPS37D DIRAS3 C2orf66 HSP90AA1 PUS7L FAM217B ANKDD1B PFKFB3 LAMB4 TGFBR1 STIL NCKAP5 NLRC3 CHSY3 SMIM10L2A KCNIP2 ADAP2 BEGAIN PGBD2 CINP MED21 NHLRC1 EDA CDKN2C AKAP19 BEST3 SGTB ATOSA MIS18A TACC1 PIK3IP1 TNFSF18 KIF20A H2AC20 PANO1 ARHGAP44 SHROOM1 ZNF367 REXO5 ANO2 GGACT ZNF470 USP54 BOC CHST10 RAP2A AARS1 PLEKHG3 SDC1 HSD17B14 LASP1NB FAM162A QDPR DNAH11 NDUFAF8 PGAP3 SGO1 MYCT1 PRR7 DPF3 ACSM3 COG2 CCDC17 MBTPS1 PDXDC1 MPHOSPH6 FKBP14 MYO1B ZNF292 IGF2BP2 NEGR1 ICAM1 MCM10 BCL2A1 PYGM MNMIP1 BOD1 ACOT11 ZNF711 STARD9 FGF18 FICD CREB5 OSBPL3 RASGEF1A ASPM HOXA2 CDCP1 P2RX6 NALF1 TCAF1 PLEKHA2 GPR137C ARL4D NFIL3 MEOX2 H3-3A TEC FZD2 DNAH1 MX2 NR5A2 CCDC154 KLHL11 SIRT1 ULK2 ESR2 MATN2 AUNIP PZP FEM1A TG ARMH1 THBS2 ELOVL1 MYRIP SAP30 KIAA1614 HDAC11 NALCN INSIG2 POLR1A PSTK FAM78A CHIC1 SLK PPIL2 GBP4 KIF19 ZNF704 AFAP1L2 ANLN ANKRD18B POFUT4 TNFAIP3 RAB31 OLAH PTPRJ GCLM RMDN2 CNP TTYH2 CNPY1 ASNS ALDH9A1 RAB40AL CCDC9B PER3 LUM TLR3 MSH2 GALNT14 MEST HASPIN SLC26A1 CEP72 AKT3 CASTOR2 MS4A15 PIMREG PHGDH ZFP2 ISCU ZNF782 ANKRD2 SLC7A2 ADSS1 MINDY2 CORO6 CREB3L1 SLC71A2 ZFYVE26 HMGB2 AMPH CERS6 EPHB6 SPAG4 IER3 LDLRAD3 SOX15 SACK1E GARIN1A GPRC5A ZNF354B MACROD2 NPIPB15 CDNF SLC16A13 FOXL1 SORL1 TCF15 CMC1 TMEM268 SHCBP1 ATG16L2 SKP2 ZFP1 AQP3 METRNL SMC2 C17orf100 DCN CXCR4 FGF12 ZNF160 NGLY1 AK4 ADA2 CCDC102B GGTA1 AKR1C2 MAP3K21 GABPB2 NTNG2 WDR77 ZMYM4 IFT54 COL9A3 TUBB AXL TROAP CDCA3 VEGFD RIBC1 CARMIL2 PLPP6 BEND7 ZNF221 ZNF81 HKDC1 KLK6 NRN1 DUSP19 HNRNPH1 PSKH1 TSSK6 LHX6 CDKL4 RUMY4 PPP1R3C SLC16A7 TSPAN8 SPEF2 C11orf96 ITGB6 CCDC136 LYRM7 SPX WFDC3 AKR7A3 GPR173 CANT1 BLTP3A FAM216A ECHDC1 DDX50 SH2D5 CKB RAB33A SLC33A2 PALM STRIP2 VIP ENPP2 FBXO5 CHPF2 RFK PMEL ELN FAM227A CDHR3 TPI1 SLC25A45 STIM1 LCMT2 HAL CCDC110 SSBP2 KCNC3 CCDC150 DDIT4 ARRDC4 ZNF460 BLM SLFN13 SCML2 HIF3A CCDC163 GIMAP7 FBXO15 NPPB GPI NIBAN1 CBX8 DHFR2 FBXO43 MRPL1 UBE2S FZD7 PLK4 ADAM12 VLDLR PURG CCNB2 PCGF3 LHB SUSD1 ABCC2 ASTN2 COQ8B CRYBB3 HSDL2 PNMA8A KCNMB4 KIF11 ESCO2 PRELID2 ITPRIPL1 P3H2 NPHP4 INHBB C19orf81 PAQR3 KLRD1 HMGCS1 WDFY4 ZBTB16 ABCB1 PSAT1 PDP2 DARS1 ARSL PPFIA1 LYG1 GSPT2 POMC GPC5 CCL2 MARK1 S1PR4 SLC22A14 KLHL6 SPIN4 CYRIB CAMK1D MAPK13 TTC9 SPSB2 NCEH1 ANKRD50 RORA ERG28 ARLN NLRP12 PPP3CC AFMID LRRC34 CFAP46 CDC25C LDLRAD4 IQGAP2 CYP1B1 DHX8 RSPH14 NMB CCDC71 NUAK2 RAPSN ST8SIA2 KIF3B ACYP2 ATP2B3 MAGOHB PLXNA4 IL37 SPDL1 RHCE SAMD13 KCNQ1 RAB11FIP3 ITGB3BP SAMD3 PYGL ITPKA LSM3 FBLN2 SLC44A3 KIF18B EBF1 TMEM182 TIGD2 ZNF665 SEMA3B KIF24 HMOX1 INPP5J LAMA2 VSIG2 COL6A3 LRRCC1 LRP1B ZNF92 TTK KLF2 TMEM177 ZNF385A SSH3 MYCBPAP ACSS1 HSPA5 FST C1orf162 ACP5 RASD1 PPP1R36 PLAC8 SLC25A43 POP5 PPP1R3G GATA2 GNRH1 ZNF658 PDE1A TENT5C SHC3 HSPH1 PDSS1 MAP10 VASH1 NNAT DBF4 HRH1 TMEM117 FGF8 S1PR3 C19orf73 YPEL1 LAMP3 SHBG SACK1A HSD17B10 CEP128 CPNE8 ALDOC CD34 TSGA10 CCL28 FYTTD1 PLCD4 TRAPPC14 LMNB1 H3C3 HMMR TXNIP FAM222A CASP1 RASSF4 NCAPH GALNT3 UHRF1 ZNF506 GPBAR1 DIPK2A KIAA0040 MLX C2orf92 NEMP2 SDF2L1 CCDC71L SUSD2 PDIA4 MYEOV SULT4A1 FCHSD1 SYCP3 CCDC152 EGLN3 EPB41L1 NDC80 BNIP3 PDK1 ZNF442 ZNF415 ASPH WWC1 MEIS3 NRBF2 SLC20A1 ABCA8 RNF112 NCOR2 GCNA BARD1 RRP7A P4HA1 PIK3R6 TTLL11 MADCAM1 LRRC49 SMC4 TICRR IGSF23 C9orf153 EFHB CDK6 RGN ENKD1 C21orf58 DPYSL3 MAPK7 JPH1 AZIN2 RUMY3 SLC35A4 IGIP EFCC1 KIF23 CALU TMEM45B SPIRE2 AKR1C1 JAK3 PLA2G3 SV2A PNLDC1 PXMP4 ADM2 JDP2 TOB2 SHISA5 PCDH19 INSL3 PKP3 COX6C CIAO2A RGS9 LRRC66 STEAP1 STMN3 TMEM208 H2BC5 CDC6 PLEKHG4 CARNMT1 ZNF554 PROX1 ZNF891 RHBDL1 C1QTNF12 BHMT2 CD7 C12orf75 AVIL QTGAL PIF1 ADGRE5 NACAD NECAB2 SMIM3 RNF157 PCDH9 EBF4 GARIN1B GPR160 IMPG2 TRANK1 TOMM40L SLC16A4 DPEP1 CFAP96 UNC5B HJURP CDK1 FNDC5 CLIC2 RAB3IL1 ZNF573 TMEM79 GJA5 ISG20 WDR54 PGM1 GPRIN1 ANTKMT ESPL1 KCNJ11 SYNRG BIK FAM131C ACTN2 CCDC191 PPP2R5B S100A3 DIPK1A EDIL3 PLEKHN1 ZNF345 AOX1 GK CYSRT1 ARL5B CCDC74B SACK1D FOSL2 CSMD1 FAM184A TMOD1 MCFD2 LBX2 LURAP1 TBX19 EXO1 CDCA2 PDLIM3 SESN1 LASP1 REM2 COG5 MSANTD1 PLAT EML6 LMOD3 ADCK1 RNF208 TMEM52 MAMDC2 SLC46A3 DCP1A TUBB2B BRCC3 TMEM220 ZNF583 ITGB1BP2 VWA1 CENPE C1orf115 RACGAP1 TMEM120B EOGT BRCA2 MAGEF1 IQGAP3 SRPRA PYROXD2 FBXL14 PLEKHA6 FGFR3 BACH2 GPR19 TSC22D3 PDCD1LG2 CA12 ZNF107 DNAI4 LRATD2 ESPN ITGB4 SEC16B DOK3 TPX2 TEX29 RIMS2 CEMIP ZNF418 CDC26 GLB1L2 ANKZF1 SDSL EEF1A2 ACTL10 BRD2 SNTA1 ST3GAL6 NEIL2 ZNF558 AARS2 ODC1 CCBE1 TBL3 PPIL6 BMPR1A TNIP1 POSTN CFAP36 EPS8 COL7A1 GJA4 SLC16A3 CFAP410 SMIM10 PRMT6 RNF227 MPRIP LSS CXCL3 SCGB3A1 SAMTOR CDKL5 NDRG1 PCSK6 CPNE7 UBE2C FAM117B RNF212 ERLN RAP1GAP2 NCAPD2 ZNF730 KIF18A BZW2 GPR3 IMPA2 GOLGA8A SNX19 MAML1 PDE6B SLC29A2 PINLYP NCAPG2 FLOT1 USP2
Column: 12964_2025_2459_MOESM4_ESM.xlsx-DMOG_-_HIF1A-gene

Genes (167): OTULINL PARVA CCNK AKT3 ESPN ZBTB39 GSE1 PRDM8 SPIN4 ATP11B TRIM44 TIGAR HMGCR KCNK4 CDNF PDIA4 GDAP1 SLC25A16 ZNF551 AMPD3 MON2 KCMF1 CDH11 EPB41L1 CHN2 SNCA RAP1B ATP2A1 DCUN1D1 NTN4 C6orf120 TGFB2 IDH3A PPFIA1 DNAJC3 SLC2A14 CCDC120 RAB11FIP4 RAB8A GCN1 HERC1 AUTS2 SULF1 SPATA6 AOC3 LYLDT1 SLFN13 EGFR TP53 KANSL1 TUBGCP3 WDFY2 MARK1 PDXDC1 ANKRD45 DDX3Y FILIP1L METTL14 PDPK1 ZFYVE16 AP1AR LRIG1 BZW1 AIDA SNAP91 ICA1L SRPRA USP7 MALL ACTR3 PPP2R1B ACVR1B CRK AKR1C1 ITPRID2 RCHY1 WSB1 BCL9 BCLAF3 EIF2AK1 ITGA11 ZNF460 JDP2 ZNF776 HSH2D NEMP2 EXT1 SLC37A3 NSD2 PAQR3 ANKRD33B MAP2K4 JAG1 VGLL3 RAB7A WEE1 MAPK8IP3 EHBP1 TRAPPC10 CNNM4 FYTTD1 NUP160 CBX5 ZNF774 LLGL1 NFE2L3 ZNF641 ITGB1 CACNB1 KCNMA1 GPR37 DDX39B RAB23 KCNMB4 BCL7A SHANK3 SLC45A4 SLC12A7 SHISA2 FOSB NLGN1 CALU RSU1 SLC12A5 MCL1 KCTD9 IQCK ZBTB18 BANF1 PLCD3 YTHDF3 CCND2 F3 ADM2 FURIN NCKAP1 BCAS4 GAB1 BCL11A FRS2 REXO1 PRKCI SPTLC2 KMT2D PKD2 CPEB4 SDK1 CDON SPN SLC25A15 CCNC PER3 FAM76B TAPT1 NAP1L4 M6PR SEL1L RHBDD1 ARMC8 WDR1 ANKRD13C ADAM9 KLHL9 PAPPA CRISPLD1 DAGLA DPYSL3
Column: 12964_2025_2459_MOESM4_ESM.xlsx-HIF1_HIF2_miRNA_targets_hyp-Unnamed_1

Genes (168): M6PR FILIP1L ZNF774 NFE2L3 PLCD3 EGFR KCMF1 ARMC8 RAB7A PRDM8 CNNM4 CCNK FURIN SDK1 TUBGCP3 DAGLA SLFN13 RSU1 PPP2R1B ACVR1B ZBTB39 TGFB2 METTL14 BCLAF3 FOSB ATP11B DDX39B CHN2 HERC1 KCNMA1 BCL9 TRAPPC10 RHBDD1 PARVA SULF1 GAB1 EPB41L1 EIF2AK1 SEL1L SLC2A14 MAP2K4 SLC25A15 AP1AR VGLL3 MCL1 ITGB1 MAPK8IP3 OTULINL WDFY2 SLC25A16 SLC12A5 BZW1 ADAM9 AUTS2 C6orf120 CDNF AKT3 FRS2 DCUN1D1 KANSL1 CDH11 PRKCI IQCK LLGL1 SLC12A7 SHANK3 AMPD3 AKR1C1 USP7 SNCA SPATA6 PDXDC1 RAP1B ESPN CCDC120 ITPRID2 CCNC RCHY1 PDPK1 KCTD9 MALL PAQR3 NAP1L4 ZNF776 TIGAR BCL7A JDP2 JAG1 RAB11FIP4 SHISA2 ATP2A1 SPTLC2 MARK1 ADM2 KMT2D SPIN4 SNAP91 ANKRD33B PDIA4 ZNF641 GDAP1 KLHL9 MON2 CACNB1 IDH3A KCNMB4 YTHDF3 WEE1 DPYSL3 KCNK4 CBX5 NLGN1 ITGA11 RAB23 PAPPA DDX3Y GCN1 CDON BANF1 TP53 ANKRD13C LYLDT1 NTN4 PKD2 CRK BCL11A EHBP1 PPFIA1 ICA1L WDR1 ZFYVE16 NEMP2 FAM76B NCKAP1 CPEB4 NUP160 WSB1 LRIG1 HSH2D RAB8A DLG4 AOC3 SRPRA REXO1 BCAS4 EXT1 ZNF551 PER3 SPN F3 GPR37 AIDA DNAJC3 NSD2 FYTTD1 SLC45A4 HMGCR ZNF460 SLC37A3 TAPT1 CALU GSE1 ZBTB18 TRIM44 CRISPLD1 CCND2 ANKRD45 ACTR3
Column: 12964_2025_2459_MOESM4_ESM.xlsx-HIF1_HIF2_miRNA_targets_hyp-Unnamed_5

Genes (100): TLN2 PAK1 METTL14 BMERB1 RAB20 GRIK4 PLPP3 PFKFB3 KBTBD8 CCBE1 AKT3 TCF19 MYRIP NHS IL16 KCNN3 MET CNNM4 COL8A2 GLIPR1L2 NRXN3 ZNF678 CHN2 SIX2 COG5 MYCL BZW1 SESN3 POLR1A ARHGAP28 CGN FILIP1L SASS6 WDR1 GGT7 GSE1 ADAMTS4 VAV3 GPR107 CYP26B1 MDGA1 SLCO3A1 HMGA2 BCL9 PIP4K2A ZXDA SYNRG ZSWIM5 ULBP1 TTL SLC12A5 MALL ARMC8 ESPN ARRDC4 VXN RAB8A LFNG SORL1 NEMP2 AMPD3 DOCK7 JAG1 MOSMO SLC7A8 SAMD5 KCNMA1 RAB11FIP4 TBC1D12 STXBP4 CDNF ICA1L IDH3A CCDC184 ACP5 MAP2K4 GCN1 BMP8A SPN KCNC3 EPS8L2 ZNF215 CCNC PLCD3 GUCY1A1 LRRIQ1 ACTR3 AUTS2 SNCA FBXL14 NUP160 FGFBP3 ARHGAP23 PPP2R1B PGGT1B ITPRID2 RNPC3 GDAP1 SHISA2 CALU
Column: 12964_2025_2459_MOESM4_ESM.xlsx-HIF1_HIF2_miRNA_targets_hyp-Unnamed_12; 12964_2025_2459_MOESM4_ESM.xlsx-HIF1_HIF2_miRNA_targets_hyp-Unnamed_16

Genes (154): RAB23 RHBDD1 CDON SPIN4 HMGCR SLC12A5 AKR1C1 SLFN13 SLC25A15 MON2 HSH2D ZNF641 ZFYVE16 KCMF1 TGFB2 EIF2AK1 EHBP1 DCUN1D1 ACTR3 ACVR1B C6orf120 ESPN AIDA LRIG1 NFE2L3 SLC37A3 SEL1L GAB1 EPB41L1 HERC1 ZNF551 PDPK1 SPTLC2 PDIA4 KANSL1 CCNK IDH3A KCTD9 ANKRD13C FRS2 ICA1L FAM76B ANKRD33B KCNMA1 PRKCI AOC3 ZBTB18 PKD2 USP7 EXT1 RSU1 WSB1 ADM2 ANKRD45 IQCK RAB8A PPP2R1B CDH11 ZBTB39 ZNF460 KCNMB4 RAP1B SULF1 CBX5 MAP2K4 CACNB1 AUTS2 PER3 BCL7A BZW1 ZNF774 PAPPA CDNF DPYSL3 TUBGCP3 RAB7A GDAP1 MARK1 CHN2 NUP160 SHANK3 BCL11A NLGN1 AP1AR DDX3Y RAB11FIP4 FYTTD1 AKT3 CRK TP53 KLHL9 ATP2A1 PAQR3 CRISPLD1 ITGB1 ITGA11 JAG1 PLCD3 SNCA FURIN DNAJC3 SNAP91 SLC25A16 WDR1 CCNC NCKAP1 MCL1 SLC45A4 CCDC120 CNNM4 JDP2 SLC2A14 NAP1L4 PARVA KMT2D CALU GSE1 M6PR PPFIA1 REXO1 F3 PRDM8 METTL14 CCND2 BANF1 AMPD3 VGLL3 BCL9 NTN4 FOSB BCAS4 CPEB4 SDK1 WDFY2 MALL TRAPPC10 TRIM44 SPATA6 ARMC8 YTHDF3 DAGLA WEE1 FILIP1L ATP11B TAPT1 LYLDT1 PDXDC1 RCHY1 MAPK8IP3 SHISA2 DDX39B EGFR SLC12A7 ADAM9
Column: 12964_2025_2459_MOESM4_ESM.xlsx-HIF1_HIF2_miRNA_targets_hyp-HIF1_-related_miRNA_targets_expression_during_hypoxia_based_on_micorarray_FC

Genes (89): PGGT1B DOCK7 BCL9 GPR107 CHN2 ICA1L PFKFB3 POLR1A MYCL ARHGAP23 SLC7A8 ADAMTS4 ZXDA SHISA2 NRXN3 ZSWIM5 KCNC3 GGT7 RAB20 EPS8L2 GLIPR1L2 SLCO3A1 BMP8A RAB8A CCBE1 WDR1 LFNG NHS CALU MYRIP METTL14 MALL ULBP1 COG5 GSE1 PIP4K2A SNCA KBTBD8 IDH3A ESPN FILIP1L CGN BZW1 FGFBP3 PAK1 PPP2R1B CNNM4 AKT3 FBXL14 GRIK4 SESN3 ACTR3 NUP160 SIX2 TBC1D12 SLC12A5 SYNRG SAMD5 JAG1 CDNF COL8A2 MET AUTS2 ARMC8 ZNF678 RNPC3 MAP2K4 SORL1 STXBP4 ZNF215 IL16 HMGA2 RAB11FIP4 SASS6 AMPD3 KCNN3 TTL MDGA1 LRRIQ1 ARRDC4 CCNC KCNMA1 TLN2 TCF19 GDAP1 CCDC184 PLCD3 VAV3 CYP26B1
Column: 12964_2025_2459_MOESM4_ESM.xlsx-HIF1_HIF2_miRNA_targets_hyp-HIF2_-related_miRNA_targets_expression_during_hypoxia_based_on_micorarray_FC

Genes (163): NUPR1 SLC37A2 EDA NTN4 PCSK7 ID2 KLHL21 DPH3 SEMA6D HTRA3 TMEM143 TMTC1 ZNF701 FHIT TMEM170B FBLN5 NR4A3 OPHN1 SLC46A1 PLSCR4 SEPTIN4 HLA-B CANX VMP1 CELSR1 RAB7A PGAP3 CASTOR2 SLC25A53 TNKS SLC19A1 EDNRB YPEL4 GSE1 WTIP PDE4D SHANK3 ZBTB7B GRAMD2B IQCK WDR1 ADAM9 CAPZA2 DUSP1 ASTN2 CHKA SLC16A2 PTPN1 NTNG2 GPR153 STEAP2 PIGA KCMF1 COMMD5 INHBB MTSS2 SOCS1 RUBCN ETFBKMT SLC26A11 TECPR2 PPP1R3D GGT7 ZNF704 ATP5MC3 ACVR1B LACTB2 SESN3 AGO3 LBH HIVEP3 KCNMB4 BCAS4 MINDY3 JAM2 CCBE1 YTHDF3 RHOB PCLO PPIL3 REXO1 FMNL1 HMGCR BCL11A MACROD2 TAPT1 STIM1 TRPV3 ZNF641 CRISPLD1 ITGB1 HMOX1 PTPRN2 EPS8L2 SETDB2 GALNT13 TMCC1 BACE2 EFNB3 CNOT7 HOMER2 EML6 ZNF592 PAPLN BCL7A SDHC PTHLH USP54 GPRIN1 NCSTN HINT3 IQSEC3 PLEKHH1 SAMD12 PNMA8A NPTX1 SORT1 KLF13 NRBF2 SRPRA RASSF5 SLC6A4 SPTA1 USP11 TNFSF9 SPSB1 NAP1L4 MR1 SDCCAG8 PDIA4 GDAP1 ZFYVE28 LSM12 FBXL14 DDX3Y NRF1 ZNF554 SLC45A4 ZNF808 ITPRIP IQCH PLCD3 CABLES1 SLC12A7 TRIM36 DTX2 ABCG2 GPX3 RHOD NAP1L2 FRS2 FOSB LRATD2 ZNF662 ACKR2 SLC16A6 CALU ZNF219 YIPF1 PODXL ASAH2B SMURF2 EPB41L1
Column: 12964_2025_2459_MOESM4_ESM.xlsx-HIF1_HIF2_miRNA_targets_CoCl2-Unnamed_1

Genes (165): IQSEC3 IQCK CAPZA2 CELSR1 EDNRB GPRIN1 NAP1L2 SLC26A11 GDAP1 GRAMD2B REXO1 PLCD3 BCAS4 ZNF641 PCSK7 GPX3 TRIM36 PNMA8A YIPF1 NR4A3 DDX3Y EPB41L1 LRATD2 FRS2 PGAP3 SEMA6D ZNF592 FHIT PPIL3 JAM2 NTN4 CNOT7 SLC6A4 MINDY3 CABLES1 ASAH2B ZNF554 CHKA PTHLH MACROD2 CASTOR2 ATP5MC3 MTSS2 DTX2 GALNT13 KLF13 SOCS1 TMCC1 ZNF808 USP54 STIM1 ZNF701 USP11 KCNMB4 SDCCAG8 ID2 SHANK3 BCL7A AGO3 VMP1 KCMF1 ITGB1 ZNF662 NPTX1 SMURF2 PLSCR4 EDA NTNG2 SLC25A53 IQCH GSE1 ACVR1B SLC45A4 GGT7 SPTA1 LBH EML6 RAB7A EFNB3 TRPV3 FBXL14 ITPRIP DPH3 HOMER2 PPP1R3D FMNL1 TAPT1 CALU ADAM9 FOSB PDIA4 LACTB2 SETDB2 INHBB ZNF704 CCBE1 TNKS ETFBKMT HTRA3 PTPN1 PIGA TMEM170B CRISPLD1 SRPRA TMEM143 ZNF219 SLC12A7 LSM12 SLC19A1 HMOX1 MR1 SLC37A2 PTPRN2 HIVEP3 WTIP NAP1L4 TECPR2 PDE4D NCSTN RHOD WDR1 SLC46A1 BACE2 STEAP2 FBLN5 ZFYVE28 SPSB1 TMTC1 NRBF2 NUPR1 DUSP1 HLA-B GPR153 PCLO SDHC HMGCR PLEKHH1 YTHDF3 KLHL21 ABCG2 SORT1 TNFSF9 ZBTB7B RASSF5 PODXL OPHN1 SESN3 HINT3 ASTN2 CANX SLC16A6 SLC16A2 SAMD12 NTNG1 PAPLN HTT RUBCN NRF1 COMMD5 YPEL4 RHOB BCL11A ACKR2 EPS8L2 SEPTIN4
Column: 12964_2025_2459_MOESM4_ESM.xlsx-HIF1_HIF2_miRNA_targets_CoCl2-Unnamed_5

Genes (76): ANK1 NRG3 ITGA11 SDCCAG8 NOMO2 FIGNL2 AKT3 ANGPT1 MAPKAP1 STK33 CRK SESN3 KCNAB2 NAP1L2 BCL11A SAMD5 P3H2 ANK3 FOXP2 DOCK11 CBX5 SLC2A3 MDGA1 ABCG2 EPS8L2 SLC19A1 SQSTM1 ADD2 PPT2 TSHZ3 HMGA2 PBX3 AKAP6 SLC25A21 C6orf120 KCMF1 KBTBD8 PAPLN CFAP161 SNCB ANKRD44 AADAC MOB1B CAPZA2 RPS6KA6 CPA3 ZFP3 GDAP1 EPB41L1 SOX7 HERC2 PDIA4 TCAF1 GPR137B SNCA TEAD3 EML6 KLF13 PHC3 PPARGC1B ARRDC4 TLN2 KCND1 JAM2 GOLGA7B SLC37A2 CALU HLA-C SEMA6D NKX3-1 SLC6A4 TENT5A DDX3Y SRPRA ZSWIM5 PNMA8A
Column: 12964_2025_2459_MOESM4_ESM.xlsx-HIF1_HIF2_miRNA_targets_CoCl2-Unnamed_12

Genes (77): HERC2 HMGA2 ADD2 CPA3 NRG3 SDCCAG8 CFAP161 PBX3 MOB1B ANGPT1 SAMD5 PPARGC1B BCL11A NKX3-1 MDGA1 RPS6KA6 CBX5 DOCK11 ZSWIM5 TCAF1 GPR137B STK33 SNCA SLC37A2 EPS8L2 EML6 TENT5A TEAD3 AKAP6 KBTBD8 KCND1 MAPKAP1 NOMO2 SLC19A1 SRPRA CAPZA2 AKT3 SQSTM1 C6orf120 DDX3Y GDAP1 GOLGA7B ANK3 TLN2 PHC3 HLA-C ITGA11 JAM2 ANKRD44 KCNAB2 SLC25A21 ANK1 KCMF1 ABCG2 P3H2 CRK PNMA8A SESN3 TSHZ3 ZFP3 SLC2A3 PDIA4 SEMA6D PPT2 SLC6A4 PAPLN CALU EPB41L1 KLF13 FOXP2 AADAC HTT SNCB SOX7 FIGNL2 ARRDC4 NAP1L2
Column: 12964_2025_2459_MOESM4_ESM.xlsx-HIF1_HIF2_miRNA_targets_CoCl2-Unnamed_16

Genes (149): SPTA1 GDAP1 SLC45A4 PTPRN2 WTIP WDR1 NTN4 FHIT EML6 PCLO PODXL PDE4D PAPLN TMEM143 OPHN1 CELSR1 TECPR2 LSM12 SDCCAG8 FBLN5 YPEL4 SLC12A7 GPX3 SMURF2 ITGB1 NRBF2 ADAM9 TMEM170B DUSP1 SLC26A11 ZNF704 CHKA STIM1 ASTN2 NTNG2 PIGA SLC19A1 AGO3 EDNRB ZNF592 PTHLH PTPN1 PCSK7 CABLES1 RAB7A KCNMB4 HTRA3 COMMD5 HMOX1 MR1 SESN3 ZNF662 SLC37A2 TRIM36 USP54 TMCC1 CCBE1 FOSB LACTB2 RASSF5 SAMD12 SDHC HLA-B REXO1 RHOD DDX3Y SPSB1 SETDB2 PLCD3 HINT3 TRPV3 SORT1 PPP1R3D RHOB BACE2 KLF13 ZBTB7B CALU PGAP3 TAPT1 ZNF219 EPS8L2 CRISPLD1 GPRIN1 ABCG2 KCMF1 SLC46A1 VMP1 YTHDF3 HOMER2 GSE1 TNFSF9 INHBB SLC16A6 NUPR1 NAP1L2 IQCH FRS2 YIPF1 SHANK3 EPB41L1 BCL7A TMTC1 STEAP2 HMGCR GGT7 NCSTN ACVR1B FMNL1 CANX NRF1 EDA SEMA6D PLEKHH1 ITPRIP PPIL3 IQCK ID2 HIVEP3 ACKR2 NPTX1 DPH3 FBXL14 PLSCR4 ZNF641 BCAS4 SLC16A2 KLHL21 ZFYVE28 ZNF554 ZNF808 SLC25A53 EFNB3 DTX2 USP11 CNOT7 CAPZA2 SOCS1 BCL11A SLC6A4 JAM2 LBH PDIA4 GPR153 TNKS IQSEC3 ZNF701 MACROD2 NR4A3
Column: 12964_2025_2459_MOESM4_ESM.xlsx-HIF1_HIF2_miRNA_targets_CoCl2-HIF1_-related_miRNA_targets_expression_during_hypoxia_based_on_micorarray_FC

Genes (68): CRK RPS6KA6 SLC19A1 ADD2 PDIA4 SESN3 ZFP3 ANGPT1 TLN2 EPB41L1 MOB1B MAPKAP1 DOCK11 SLC2A3 AADAC HERC2 KBTBD8 FOXP2 ANKRD44 SQSTM1 SEMA6D CAPZA2 CPA3 ZSWIM5 NKX3-1 CALU NAP1L2 CBX5 SOX7 PAPLN SNCB PBX3 BCL11A PHC3 PPARGC1B STK33 TEAD3 MDGA1 SLC25A21 ITGA11 GDAP1 TCAF1 ANK1 TSHZ3 P3H2 KCMF1 PPT2 GPR137B SNCA DDX3Y SAMD5 JAM2 SDCCAG8 KLF13 GOLGA7B AKT3 SLC37A2 HLA-C EML6 EPS8L2 HMGA2 FIGNL2 C6orf120 SLC6A4 NRG3 KCNAB2 ABCG2 ARRDC4
Column: 12964_2025_2459_MOESM4_ESM.xlsx-HIF1_HIF2_miRNA_targets_CoCl2-HIF2_-related_miRNA_targets_expression_during_hypoxia_based_on_micorarray_FC

Genes (134): ZNF43 EFCAB5 NRBF2 PDE6B IL33R MCFD2 AKR1C2 DPYSL3 TMEM268 SRR SNCA HMGCS1 FYTTD1 PSKH1 AKR1C1 PLA2G3 TLN2 ABHD15 LBH HSPH1 FZD2 C1orf159 WDR5B TAF9B TNFSF13B BDNF SCRN1 FAM227A USP11 GSPT2 BRSK2 CDKN1A CCDC71L CD34 SLC35A4 SLC46A3 PROX1 SDC1 TRANK1 CPAMD8 MVB12B EDA RAP1GAP2 MARK1 RUBCN SETDB2 KCNC4 LDLRAD4 STX17 NRG1 ACP2 ZNF81 BLTP3A RHOD STMN1 AKT3 ZNF655 XYLB PPARGC1B WDR1 CROT SRPRA TSSK6 PPP2R1B DNAAF3 MYCN CHSY3 SAMD12 GMPPB KIAA0513 ZNF554 PDE4D PTEN GPR137C ZNF347 PNMA8A ZNF704 IGF2 CALU MIGA1 GALNT12 SPTLC2 TECPR2 JDP2 PRMT6 FAM78A MACROD2 RRP7A ACTN2 ZNF471 GPRIN1 GASK1B NHLRC1 ISCU PLXNA4 RAB11FIP4 HKDC1 SNAP91 F2RL3 NIBAN1 C6orf120 PLEKHG4 LRP8 ATP2B3 SLC16A7 SHTN1 VXN SLC25A21 OXCT1 COG5 SESN1 INHBB BMPR1A CABLES1 G3BP2 PER3 NEGR1 PUS7L EFNB3 ZFYVE26 MPRIP TMEM120B CDNF STARD5 PAQR3 SLC20A1 LRIG1 NEMP2 PSMG4 SV2A DIRAS1 DISP2 FBXO33 IQGAP2
Column: 12964_2025_2459_MOESM4_ESM.xlsx-HIF1_HIF2_miRNA_targets_DMOG-Unnamed_1; 12964_2025_2459_MOESM4_ESM.xlsx-HIF1_HIF2_miRNA_targets_DMOG-Unnamed_5

Genes (109): ZNF572 TNFRSF9 SIK3 ARL1 ADAMTS9 ZFP3 PIEZO2 ZNF594 RBM24 VASH2 RUBCN ADORA2B DIRAS3 C6orf120 MEST CALU PLPP3 AKT3 SLC6A9 EPHB3 ZFP37 PIP4K2A NRG3 KCNC4 MINAR1 CCDC68 SLC9A3 MYLK RBM12B PRUNE2 KLF8 SLC25A21 ROR1 FRAT1 GNAT1 GPD1 MCFD2 LDHA ADAMTS4 PLXNA4 RAB11FIP4 MAPKAP1 TEAD3 CCDC171 RASGRF1 NOTCH3 PRKCI ZNF681 COXFA4L2 CLYBL TMOD2 RND1 MAP10 CYB561D1 DDX3Y EIF3B ABR NEGR1 CLCN6 NIBAN1 DPYSL3 NRF1 GDF9 SLC45A4 GID4 GRK5 KIF26A DOK6 MET ANKRD54 KIF16B LRP8 PTPN1 C1D IRF5 RAB30 TECPR2 KCNAB1 SRPRA MAFB EFNB2 ZNF655 PTGS2 LRIG1 MPRIP ANKMY2 RCHY1 SULF1 BRSK2 DNMT3B PDZD4 RARB ITPRID2 PRKAR1B SLC2A10 PCDH7 NLGN1 INHBB ACRBP IGFBP5 LRAT CCDC152 CFAP263 PTEN LYN PROX1 SYT1 SH3TC2 SCHIP1
Column: 12964_2025_2459_MOESM4_ESM.xlsx-HIF1_HIF2_miRNA_targets_DMOG-Unnamed_12; 12964_2025_2459_MOESM4_ESM.xlsx-HIF1_HIF2_miRNA_targets_DMOG-Unnamed_16

Genes (123): SPTLC2 ZNF704 IL33R OXCT1 JDP2 BLTP3A NEGR1 USP11 MCFD2 RRP7A CPAMD8 SRR PPP2R1B SV2A HKDC1 F2RL3 IQGAP2 TAF9B KIAA0513 PLEKHG4 FZD2 INHBB MVB12B GMPPB BRSK2 CABLES1 PER3 GPRIN1 MARK1 TRANK1 FYTTD1 CD34 DPYSL3 MYCN NHLRC1 RHOD PAQR3 FAM227A ABHD15 AKR1C1 GSPT2 DIRAS1 CCDC71L TNFSF13B PUS7L STX17 MACROD2 SLC35A4 COG5 PDE6B ISCU BDNF IGF2 ZNF471 STMN1 LBH PSKH1 PROX1 SETDB2 FBXO33 PLXNA4 CDKN1A XYLB SLC25A21 SLC16A7 AKT3 LRP8 CROT TLN2 MPRIP KCNC4 CDNF LDLRAD4 TSSK6 SNCA GALNT12 PSMG4 SCRN1 PLA2G3 ZFYVE26 TECPR2 ZNF43 FAM78A RAB11FIP4 TMEM120B DISP2 G3BP2 ZNF347 ZNF81 RAP1GAP2 DNAAF3 LRIG1 SAMD12 PPARGC1B PTEN PDE4D SLC46A3 ATP2B3 CALU CHSY3 ZNF655 EDA BMPR1A SLC20A1 HMGCS1 HSPH1 GPR137C C1orf159 WDR5B STARD5 EFCAB5 SDC1 ACTN2 NRG1 NRBF2 EFNB3 C6orf120 WDR1 SESN1 ZNF554 PRMT6 SNAP91 ACP2
Column: 12964_2025_2459_MOESM4_ESM.xlsx-HIF1_HIF2_miRNA_targets_DMOG-HIF1_-related_miRNA_targets_expression_during_hypoxia_based_on_micorarray_FC

Genes (100): EFNB2 MEST SLC25A21 CYB561D1 GRK5 SIK3 KIF26A CLCN6 ADAMTS4 LRIG1 PLPP3 PROX1 LRP8 ZNF572 RAB30 LYN PLXNA4 ADORA2B KLF8 PRUNE2 PIP4K2A NEGR1 C6orf120 PRKAR1B PCDH7 NLGN1 ZFP37 ZFP3 MINAR1 RAB11FIP4 RND1 DDX3Y TMOD2 SYT1 CALU NRG3 MAFB DPYSL3 CCDC171 GPD1 LDHA FRAT1 PDZD4 ANKRD54 RASGRF1 RCHY1 C1D ITPRID2 MYLK BRSK2 COXFA4L2 RARB ACRBP PIEZO2 AKT3 NRF1 CLYBL PTPN1 KIF16B DNMT3B EPHB3 CCDC152 PRKCI ZNF655 CCDC68 KCNAB1 PTGS2 IRF5 ARL1 ANKMY2 DIRAS3 SLC2A10 GID4 RBM24 MAPKAP1 ABR SULF1 EIF3B NIBAN1 INHBB PTEN SLC6A9 MCFD2 TECPR2 SLC45A4 GDF9 NOTCH3 ADAMTS9 ROR1 MPRIP MET VASH2 CFAP263 TEAD3 RBM12B ZNF594 SH3TC2 KCNC4 SRPRA SCHIP1
Column: 12964_2025_2459_MOESM4_ESM.xlsx-HIF1_HIF2_miRNA_targets_DMOG-HIF2_-related_miRNA_targets_expression_during_hypoxia_based_on_micorarray_FC

Genes (25): PAQR3 IDH3A SLC25A15 JAG1 DAGLA NLGN1 SNAP91 LYLDT1 MCL1 SDK1 GSE1 ITGB1 GDAP1 ANKRD33B RAB23 ZNF774 RHBDD1 SHISA2 BCAS4 PER3 CDH11 NUP160 BANF1 CHN2 SLC45A4
Column: 12964_2025_2459_MOESM5_ESM.xlsx-Figure_6A-The_targets_of_Hypoxia-induced_miRNA_that_were_HIF-1_dependent_and_significatly_reduced_upon_hypoxia_P_0_05

Genes (31): HMOX1 NRF1 EML6 LSM12 PLEKHH1 ACKR2 GPR153 MACROD2 ZNF554 NAP1L2 PTPN1 SPTA1 PCLO FMNL1 TRPV3 TRIM36 DPH3 SLC19A1 KLF13 GSE1 ZFYVE28 GPRIN1 PTHLH EDNRB GDAP1 RASSF5 STEAP2 SAMD12 HOMER2 SLC45A4 COMMD5
Column: 12964_2025_2459_MOESM5_ESM.xlsx-Figure_6A-The_targets_of_CoCl2-induced_miRNA_that_were_HIF-1_dependent_and_significatly_reduced_upon_hypoxia_P_0_05

Genes (35): PER3 GALNT12 ZNF554 KCNC4 LRP8 STMN1 BMPR1A PUS7L ZNF81 PAQR3 IL33R PLXNA4 FAM227A GPRIN1 RRP7A LBH WDR5B ZNF655 ATP2B3 TSSK6 PRMT6 PPARGC1B HSPH1 TMEM120B SAMD12 SLC16A7 NRG1 CHSY3 MCFD2 SLC20A1 SDC1 CROT XYLB PLEKHG4 GMPPB
Column: 12964_2025_2459_MOESM5_ESM.xlsx-Figure_6A-The_targets_of_DMOG-induced_miRNA_that_were_HIF-1_dependent_and_significatly_reduced_upon_hypoxia_P_0_05

Genes (27): ARHGAP23 PAK1 JAG1 ESPN GRIK4 LRRIQ1 HMGA2 KCNN3 POLR1A CYP26B1 ZNF215 ADAMTS4 TCF19 IDH3A SASS6 KBTBD8 CCDC184 SHISA2 NHS NUP160 GDAP1 CHN2 IL16 NRXN3 GSE1 BZW1 BMP8A
Column: 12964_2025_2459_MOESM5_ESM.xlsx-Figure_6B-The_targets_of_Hypoxia-induced_miRNA_that_were_HIF-2_dependent_and_significatly_reduced_upon_hypoxia_P_0_05

Genes (14): GDAP1 SLC37A2 KBTBD8 SLC19A1 FOXP2 NAP1L2 EML6 HMGA2 KCNAB2 ADD2 ANKRD44 ANGPT1 PPARGC1B STK33
Column: 12964_2025_2459_MOESM5_ESM.xlsx-Figure_6B-The_targets_of_CoCl2-induced_miRNA_that_were_HIF-2_dependent_and_significatly_reduced_upon_hypoxia_P_0_05

Genes (25): ADAMTS4 SLC45A4 MCFD2 GDF9 CCDC68 PLXNA4 PTPN1 RASGRF1 NRF1 ADORA2B KCNC4 DIRAS3 NLGN1 KIF16B EPHB3 KCNAB1 SLC6A9 ZNF655 GPD1 PLPP3 COXFA4L2 LRP8 MYLK PCDH7 ADAMTS9
Column: 12964_2025_2459_MOESM5_ESM.xlsx-Figure_6B-The_targets_of_DMOG-induced_miRNA_that_were_HIF-2_dependent_and_significatly_reduced_upon_hypoxia_P_0_05

Genes (214): ITPRIP SOX7 HOMER2 STIM1 CPA3 MTSS2 SLC25A53 SLC6A4 GPRIN1 PNMA8A TMCC1 SAMD12 IQSEC3 SLC16A2 FHIT ZBTB7B MDGA1 HLA-B KLF13 PTPN1 PPIL3 WDR1 AKAP6 KBTBD8 ID2 TSHZ3 GSE1 COMMD5 TAPT1 SNCA SPTA1 MOB1B NRF1 PIGA PPP1R3D YTHDF3 CHKA SLC19A1 SLC12A7 ACVR1B PAPLN DUSP1 GOLGA7B CRISPLD1 SQSTM1 USP54 LBH CELSR1 ADD2 IQCK NAP1L4 SLC16A6 LSM12 HINT3 TMTC1 TCAF1 EDA FRS2 NCSTN NKX3-1 DOCK11 KCNMB4 SNCB SAMD5 OPHN1 DDX3Y PLSCR4 P3H2 MACROD2 FOXP2 ZNF592 SOCS1 PCSK7 ZNF808 TNKS HMGA2 FMNL1 ZNF219 ANK3 CFAP161 CASTOR2 AKT3 NUPR1 MAPKAP1 SEPTIN4 YPEL4 EML6 PDIA4 KCMF1 SDHC LACTB2 PGAP3 RHOB GGT7 ADAM9 ANKRD44 FOSB EPS8L2 ZSWIM5 PODXL ETFBKMT CCBE1 FIGNL2 CBX5 ZNF701 ANK1 REXO1 PTPRN2 ZFYVE28 BCL7A PPT2 SEMA6D AADAC RASSF5 STEAP2 CALU CABLES1 PPARGC1B MINDY3 TRIM36 SHANK3 PTHLH SLC45A4 LRATD2 SRPRA RAB7A WTIP NAP1L2 ABCG2 INHBB NPTX1 HTRA3 ZNF641 KCND1 GPR153 TLN2 KLHL21 VMP1 PDE4D C6orf120 SESN3 TENT5A NTN4 DTX2 NRBF2 BCL11A GPX3 EDNRB SORT1 KCNAB2 GDAP1 DPH3 ITGA11 HMOX1 SLC2A3 NRG3 TECPR2 TEAD3 FBXL14 ANGPT1 TMEM143 NR4A3 HLA-C BCAS4 HMGCR ZNF662 STK33 TRPV3 ZNF554 AGO3 PBX3 CANX FBLN5 NOMO2 MR1 YIPF1 PHC3 IQCH ACKR2 SLC26A11 HERC2 ZNF704 EFNB3 PCLO BACE2 PLCD3 PLEKHH1 CRK TNFSF9 GRAMD2B TMEM170B NTNG2 USP11 SLC25A21 SPSB1 SLC37A2 SMURF2 RPS6KA6 GPR137B SDCCAG8 CNOT7 ITGB1 CAPZA2 SETDB2 EPB41L1 ATP5MC3 RHOD ZFP3 SLC46A1 RUBCN HIVEP3 ARRDC4 JAM2 GALNT13
Column: 12964_2025_2459_MOESM5_ESM.xlsx-Figure_6C-Unnamed_1

Genes (220): AKT3 MAPKAP1 PAQR3 RBM12B ZNF681 CFAP263 HSPH1 GMPPB ZNF471 ANKRD54 ZNF81 ABHD15 GASK1B MINAR1 GPR137C DPYSL3 RAB30 ZNF43 RUBCN ZFP3 GPD1 USP11 PTEN SLC6A9 PPARGC1B MYCN INHBB ACP2 ZFYVE26 TMEM268 IQGAP2 SESN1 COXFA4L2 FAM227A SNCA STX17 PER3 SRR DDX3Y TMEM120B EPHB3 FYTTD1 PROX1 SULF1 FZD2 XYLB CYB561D1 PNMA8A MAP10 PTGS2 MVB12B FBXO33 NHLRC1 TRANK1 TAF9B TSSK6 STMN1 LDLRAD4 PSMG4 NRF1 CLYBL BRSK2 NRBF2 DNMT3B LBH EFNB3 PLXNA4 PIEZO2 C1orf159 KCNC4 WDR1 PDE6B GRK5 PSKH1 MCFD2 KIAA0513 RAP1GAP2 SCRN1 EFCAB5 RRP7A PDE4D DISP2 F2RL3 CCDC71L KLF8 ABR CHSY3 SPTLC2 FAM78A BMPR1A HMGCS1 SLC9A3 CDKN1A GDF9 SLC16A7 EFNB2 SLC20A1 CCDC171 PRKCI AKR1C2 SLC25A21 NEGR1 IL33R KCNAB1 VXN STARD5 PDZD4 NRG3 ISCU NOTCH3 NLGN1 DOK6 IGF2 PLEKHG4 EIF3B RBM24 NEMP2 ZNF594 TEAD3 KIF26A PRKAR1B ACRBP PCDH7 PPP2R1B ADAMTS9 RND1 LRIG1 PUS7L TNFRSF9 ZNF572 MIGA1 RCHY1 FRAT1 RHOD GID4 TLN2 JDP2 CABLES1 C6orf120 CPAMD8 ZNF347 ZNF704 CCDC152 KIF16B SAMD12 SHTN1 GNAT1 ITPRID2 SIK3 PLPP3 SH3TC2 OXCT1 GALNT12 MARK1 RASGRF1 AKR1C1 PTPN1 ARL1 IRF5 DNAAF3 CDNF CROT IGFBP5 SDC1 CALU DIRAS1 CCDC68 SETDB2 SCHIP1 HKDC1 MYLK ADORA2B ZNF554 C1D LDHA SLC2A10 SV2A COG5 LYN ROR1 LRP8 ACTN2 MACROD2 TMOD2 MEST GPRIN1 EDA LRAT SNAP91 SLC45A4 PRUNE2 MAFB ADAMTS4 MPRIP TNFSF13B SRPRA ZNF655 TECPR2 NIBAN1 MET SLC35A4 VASH2 SLC46A3 BDNF GSPT2 RAB11FIP4 RARB PLA2G3 WDR5B PRMT6 NRG1 PIP4K2A CLCN6 SYT1 G3BP2 ANKMY2 BLTP3A CD34 DIRAS3 ZFP37
Column: 12964_2025_2459_MOESM5_ESM.xlsx-Figure_6C-Unnamed_2

Paper: PMC12542114
